Paper: PMC6290791
Gene lists read by software from the paper's tables and supplementary files (Rummagene). Names were converted to human gene symbols, whatever the organism studied; row order is not kept.

Column: 41598_2018_Article_36217.nxml--Protein
Caption: Green Master Mix (Roche, Mannheim, Germany). Sequences of intron-spanning primers are listed in Table **2**  List of PCR systems for quantitative real-time PCRB2MCOL1A1GAPDHHPRTSp1XT-IXT-II
Genes (6): HPRT1, B2M, XYLT1, XYLT2, GAPDH, COL1A1
